Gene lists read by software from the paper's tables and supplementary files (Rummagene). Names were converted to human gene symbols, whatever the organism studied; row order is not kept.

Genes (793): RTCA RECQL ATP2B1 ABCD3 NMT1 DYSF TTLL12 EIF3B NCKAP1 RAD50 HEATR1 MEST SYNCRIP DBN1 RPL6 RPL5 TRMT6 STRN3 UFL1 UHRF1 KIF23 RPL19 NUP205 SRP9 CSRP1 CCN1 TECR ARL6IP5 MOV10 DHX15 SRP54 EEFSEC MTHFD1 EXOSC10 EPPK1 DYNC1I2 TRIP12 ALYREF DLAT DDX23 KHSRP RPP30 RAB5C EWSR1 ANXA3 DDX39B U2AF2 RPL23A RBM39 NUP160 ELAVL1 OSBP DNAJC13 EXOC2 TUBB3 HNRNPA3 RPL35 RRP1B SRPRA DIAPH3 IPO9 DPYSL3 HSPG2 RRBP1 SUPT5H SF3B1 COPB1 MTREX GAPVD1 MON2 CDK4 PRPF3 SRPK2 IMP4 CORO1C PES1 FKBP4 PDCD11 XPO7 RPS24 PCBP1 MTOR POLR1B SURF6 FXR2 EED RPS9 RPS3 NUP155 PRRC2A PPIA FTSJ3 DDX42 IQGAP3 DDX1 SPTLC1 RBM28 RPS20 RPL22 TAF15 AFDN PSMC3 RTN3 H1-5 KARS1 ERCC3 MYH9 HNRNPA0 IPO4 RPL26 NUP98 DNM1L FANCI RASA3 SEC24D PFKP PHB2 SMARCA4 USP7 XPO1 FLNC DDX5 TRIM16 FUS UTP20 CDC5L TUBB ATP6V1A HSPA4 CAVIN1 P4HA1 CKAP4 ILF3 RRP9 PSMD14 CCT6A SPART NAT10 JUP RPS3A YBX1 SPTBN1 SNX2 FXR1 SIN3A CHD3 LRRC47 HARS1 RPL4 IGF2BP1 FEN1 GNL2 RPL23 ENO1 NUP133 PSMA6 PRKCSH SNIP1 PLEC RACGAP1 EIF2A CDC73 SMCHD1 SEC23IP MYO1B KCTD3 IDH2 TRMT2A MAP1S SFPQ PRKRA PACS1 H2AC12 TCAF1 TRIP13 LONP1 RB1 CKAP5 COPZ1 RTCB MYO1C NSUN2 EZR CTPS1 WDHD1 MSH2 RPL36A FAM120A RRP7A HADHA AARS1 STT3B ARHGAP17 SNRPD2 ABR EIF2AK2 GBF1 SRP68 AHNAK LBR TXNRD1 LARS1 TUBGCP3 PSIP1 UNC13D DHX8 ATXN10 ASNS RFC1 SURF4 RPF2 LARP1 SUPT16H EIF2S1 GNAI2 SCYL1 ANXA6 BUD23 ZCCHC17 DDOST RPS18 RPN1 CSE1L NONO MRE11 DSG1 PURA GSTP1 RPL32 ATP2A2 NCAPD2 XRCC5 LSM14B H1-10 OXSR1 CYB5R3 FLNA KIF20A PRPF6 YARS1 FASN RPS13 RPS14 TSR1 PHF6 PSMC5 AIFM1 RSBN1L EPRS1 LPCAT2 NOP2 CANX DHX9 DDX6 AP1G1 AP1B1 PRPF8 RAD21 MAGED2 RPL13 HDLBP IARS1 HNRNPD ARL1 TMCO1 MCM7 PRDX3 RPL10 TRMT1L PSMD13 GTF2I PWP1 XPO5 G6PD ACADVL LAS1L TRIM28 PRMT5 PAK2 DNAJA1 TAGLN SF3B3 AP2A2 SERPINH1 DLST MRPL19 HK1 EBNA1BP2 SF3B2 TOE1 RUVBL1 HP1BP3 SON TUBA4A CCT3 DDX46 RPS25 POLR2B RANGAP1 API5 PFKL DHCR7 GMPS CAND1 RSL1D1 AP2A1 XPOT SRSF2 AP3B1 ASCC3 RTRAF SRSF6 MEPCE AQR TCP1 G3BP1 UTP6 KIF11 WASHC4 HUWE1 SNRNP200 SAR1A TAF2 NUSAP1 RAN MVP SF3A1 H3-3B POLR2A TSLIG3A DDX47 SRSF1 HNRNPF FKBP8 NARS1 NOL6 GTF3C3 LYAR FSCN1 NXF1 SLC3A2 SNRNP70 IQGAP1 DDX20 PAICS MCM4 IGHMBP2 MYOF TUBA1B SMC3 LMNB1 ISYNA1 SMARCA5 PDLIM5 YTHDF2 SNX6 GTPBP1 RNMT RPS15 DOCK7 RALY MTA2 FADS2 CTNNB1 GNL3 LARP7 RPL7L1 RPS27A PDS5A PRKDC CS FDPS PRRC2C ADD3 RFC5 UTRN CAPRIN1 DHX30 DARS1 PLOD1 SNRPD1 GTF3C5 RPS19 COPA SCFD1 LMAN1 PSMD11 TJP2 LRRC59 MKI67 AURKB EIF3G MAP4 SLC25A13 ACOT9 SSRP1 KPNA2 NOP56 FAU TRAP1 EEF2 USP5 DDX21 VARS1 TUBGCP2 CCT2 PABPC4 TMPO NIFK PRPF4 POLD1 PRPF31 RBM3 ABCF2 PSMC1 SART3 NCAPD3 RPS6 GART MCM2 PIK3C2A PSMD3 HDAC2 UNC45A CUL4B RPL38 EIF3E TFRC RPS4X USP10 AP3M1 RACK1 DDX18 RPL9 RPL11 PDIA6 USP24 AHCY RPS17 TRIM25 TBC1D4 RPL27 PSME4 CALR SRRM2 NFKB2 NUP188 ESYT2 HELLS VPS18 BAZ1A AP3D1 SERBP1 TUBB6 DNAAF5 DKC1 CCAR1 MYL6 PELP1 HSPH1 CNBP CYFIP1 NUCLEOLIN EIF2S2 TAGLN2 RRP12 MATN2 STAT1 SMC4 STAU1 HNRNPL LLGL1 ZFR CAPN1 PLS3 RPL8 LSM14A OAT IGF2BP3 ACOT7 CNN2 G3BP2 FBL FAM111A HYOU1 DIMT1 PDHB GLG1 TCERG1 AP1M1 UBAP2L SEC24C CAP1 UBA2 SND1 RPL7A POGZ NAP1L1 ARF4 CHD4 MICAL2 DHX38 HNRNPA1 RPS12 NOC2L FARSB SRSF7 TNPO1 SRSF3 PICALM CCND1 PLOD2 DIAPH1 SRRT RCC2 DNMT1 RPL34 KNTC1 H1-3 ERCC2 GTPBP4 TLN1 GRSF1 RPN2 SMU1 RPS8 HSP90AB1 RPS5 PTCD3 NPEPPS NPM1 HNRNPAB DCTN1 CEBPZ SCAF11 GEMIN5 IPO7 CMAS PTPN1 ATP13A1 HSPD1 SNRPD3 CTBP2 LMNB2 UTP15 PTBP1 GFPT1 SRSF5 RPUSD2 TSLIG3B CTNNBL1 RARS1 PRC1 LIG1 DDX49 HACD3 RPL28 EIF3D PSMD1 PRP4K PUF60 POP1 COL18A1 EZH2 KIF5B XRN2 SLK DHX37 DDB1 KRR1 ATP5PO MACROH2A1 COLGALT1 BUB3 ZNF579 OGA SRSF4 SLC25A3 IFI16 PSMD12 BCLAF1 SRPRB YTHDF3 ZW10 CAPN2 EEF1D UTP4 NUP107 CTNNA1 HNRNPH2 U2SURP PALLD YWHAZ USP39 MPHOSPH10 ADAR DNAJC10 PAPSS2 MYEF2 AP2M1 LTN1 ANXA7 ZC3HAV1 STAG2 P4HB RPL29 U2AF1 PDS5B PSMC4 VCP NCBP1 SART1 MCM6 SUPT6H CSTF3 ACTN4 AHSA1 HNRNPH3 HNRNPDL RPS11 RPL14 IGF2BP2 LGALS3BP FARP1 KIF2A PRDX1 CCAR2 TUBA1C PRPF19 TCOF1 BMS1 PFN1 APOBEC3B PSMC2 PARVA GLS ATP1A1 MCM5 HNRNPM TRAM1 HNRNPH1 RPL21 RPL30 NOP14 ANXA11 FMR1 SRSF9 IMMT IPO8 WDR36 CCT8 RPS16 SRP14 TBL3 RPS7 COPB2 DDX50 BOP1 DYNC1H1 MBNL1 EIF3I ACTN1 XRCC6 UBE2M PARP1 DDX17 GFRA1 IMPDH2 INF2 CCT7 CAD MYH10 SSB CIRBP RPL18A ABCF1 CLTC NOP16 EEF1G AIMP1 LMNA PWP2 ANXA1 FIZ1 TARS1 RPL18 LDHB FRG1 FAF1 PKP2 PSMD2 UMPS ANLN AGRN POLR1A LRBA NCAPG2 MMS19 TOP2A EIF5B LARP4B KPNB1 RPS6KA3 EPB41L2 MRPL9 RPS15A RPA1 ZNF629 MYBBP1A RPL17 DHX36 STRAP CNOT1 RBM4 RPL15 STAT3 NOL11 EIF3F RPS23 VDAC1 ALDOA PSMD6 EHD1 RPL7 EIF2B5 PPP2R1A THOC2 EIF3L SLC25A5 ILF2 DUS3L KTN1 MTDH WDR77 ATP5F1C RRM2 MRPS2 RPL36 CACYBP CCT4 LDHA NOC4L NCAPH LRPPRC RPL31 NCAPG RPL35A KHDRBS1 SGPL1 CTCF PDLIM7 LIN28A UTP18 RIGI GMPPA THRAP3 ETF1 NUP93 DDX54 WASHC5 ZNF787 NOL9 VDAC2 SRPK1 TCF25 VAPA WDR75 OAS3 DPYSL2 DNM2 TOP1 RRP1 HSD17B4 FLII NUP210 KRT18 RAB3GAP2 SEC23A DDX56 ATL3 PRDX4 RPL10A UPF1 WDR3 DDX27 ACTR1A RIC8A HSPA1A RPL12 PA2G4 NOP58 RBM14 RBMX
Column: FSB2-36-0-s001.xlsx-venn_cutoff_2-https_molbiotools_com_listcompare_php
Caption: opposed to non‐specifically to the beads, i.e., were enriched more than 2‐fold (see File **S1**)  Dataset S1  Click here for additional data file

Genes (485): DDOST DDX23 PPIA RPL11 MAGED2 MCM4 WDR36 CCT7 HSD17B4 POLR1A LARS1 FBL SRP9 RRP12 TFRC CAP1 UHRF1 LMNB2 RPL14 RPA1 RPL17 PRRC2A XPO1 TRIP12 SND1 DDX17 POLR2B LDHA COPZ1 PA2G4 SMCHD1 CIRBP BUB3 GRSF1 RNMT AP2A2 COL18A1 RPN2 PES1 PSMD2 STAT1 PRKDC HNRNPF EIF5B CORO1C CTNNBL1 ILF2 RPL19 IGHMBP2 PRDX4 RPS15A LARP1 EIF2S2 HSPD1 SERBP1 SRPRA RPS23 PHF6 RPS18 MSH2 RCC2 RPL26 RPF2 RPS25 CUL4B RPL12 RPL7 RPL36A MACROH2A1 RPL23A KTN1 PSMD13 DDX6 HNRNPH1 RARS1 ANXA1 RAB5C FADS2 COPA ZNF579 KIF2A CAPRIN1 MYO1C DKC1 NCAPG RPS16 COPB1 MYL6 RBMX POP1 FLNC ARF4 CAPN1 TMPO MCM2 RPL4 CCT6A TSR1 USP39 TCP1 TOP1 LSM14A IGF2BP1 WDR3 H1-5 SON YWHAZ CHD3 TBL3 THOC2 RPS3A RAN CSE1L RPS11 G3BP2 AP3D1 MYBBP1A RPS7 SRSF4 YTHDF2 KIF5B RPL27 MPHOSPH10 EEF2 ATP6V1A USP10 MTA2 MTDH RIC8A ANLN ANXA6 FASN POLR2A TECR ELAVL1 ZC3HAV1 ERCC3 TNPO1 NOC4L SGPL1 DDX27 HNRNPH2 CCT3 PTBP1 ARL1 DHX36 USP5 LBR PRKRA H2AC12 CCAR2 RPL6 FARSB PCBP1 NAP1L1 H1-10 SRRT LARP7 RASA3 DSG1 PRPF3 HDLBP CANX LMNB1 HADHA PRPF19 YTHDF3 FAM111A TUBGCP2 SNRNP70 LRPPRC HSP90AB1 SRSF9 RECQL PRC1 SNIP1 XRCC6 RPS15 RPS19 HNRNPA0 SERPINH1 RPS3 ALYREF CAVIN1 RPL13 LIN28A ABCF1 PSMC3 MYH9 RPS8 NAT10 SART1 MRPL9 RPS24 NUP107 PFKP IGF2BP3 TAF15 SF3B1 PDIA6 ILF3 DHX9 PSMD11 NUCLEOLIN DPYSL2 CACYBP FAU RPS14 DDB1 RPL29 MKI67 TAGLN2 TLN1 NMT1 ATP2A2 NOP56 PRPF8 ACTN1 DYNC1H1 CAND1 HYOU1 XRCC5 COPB2 PDS5B RPL10A NOP58 U2AF2 YBX1 RPS9 RPL30 SRSF5 AP1M1 U2AF1 NUP93 LRRC59 TAGLN ADAR GTPBP4 GTF3C5 SYNCRIP PACS1 SFPQ RPL35 TUBB6 ZCCHC17 GLS PLS3 CDC5L HNRNPL RPL5 VDAC1 RPL32 LYAR SF3A1 PRRC2C NXF1 NCAPD2 FAF1 DHX15 TRIM25 IQGAP3 SRP14 MBNL1 STAU1 NUP160 SLC25A3 RRBP1 DIAPH1 FUS DIMT1 AP2M1 HEATR1 HNRNPA1 DDX54 PHB2 PSMD14 NSUN2 NCKAP1 HK1 LMNA EWSR1 DPYSL3 PSIP1 XPO5 MRPL19 AP2A1 ZNF787 TOE1 NPM1 PARVA RRP7A PRPF4 FXR2 HNRNPAB RPL7L1 PWP2 PSME4 RBM14 PSMD1 DHCR7 CDK4 LRRC47 PSMC5 MCM6 NIFK RPL15 TUBA4A ARL6IP5 EED FLII DDX5 RPUSD2 MCM5 RPS13 MAP4 EIF3B CCT2 RPS6KA3 RPL35A DDX56 RPL23 DDX39B XRN2 HNRNPDL EPB41L2 NCBP1 HNRNPD HSPA1A SMARCA5 H1-3 MTREX HARS1 HNRNPH3 DDX42 ATP1A1 PRPF6 YARS1 ANXA3 RPS4X DUS3L NOP14 PRPF31 SRSF2 PAPSS2 CHD4 CCND1 RPL22 KHDRBS1 CKAP5 SRSF6 MAP1S SEC24D UBAP2L PAICS IFI16 DDX1 DDX18 NOC2L TRAM1 SURF6 RIGI EIF2S1 FMR1 PDS5A PSMC4 KPNB1 RACK1 RPL36 RPL8 RFC1 DHX37 FTSJ3 KRR1 DDX21 EPRS1 FXR1 JUP DLAT CLTC ASCC3 RPS6 RPL18A SNRPD2 RPS27A OAS3 SF3B2 ALDOA IQGAP1 GTF3C3 SUPT16H SRSF3 MYEF2 SAR1A HNRNPA3 RSL1D1 DNMT1 VDAC2 ACTN4 DARS1 AARS1 EIF2AK2 RBM4 VCP RPL18 KPNA2 SNRNP200 NOP2 SSRP1 DDX47 PURA RPL10 UPF1 RPL28 CCT8 NARS1 RTRAF RPL38 EBNA1BP2 SART3 NOL11 KCTD3 RTCA CKAP4 HSPH1 RPS17 SEC23IP SRSF1 UTP4 PARP1 CAD ETF1 AP3B1 RPL7A KARS1 RPL31 RPL9 KIF23 EEF1G PPP2R1A NONO IPO7 RPL21 IGF2BP2 DYSF VARS1 G3BP1 DHX30 RBM3 NOL6 MYH10 CNBP CTCF SCAF11 ABCF2 USP7 SMC4 DNAJA1 RBM39 PSMC1 EZR HNRNPM SSB IARS1 GFRA1 SRSF7 DDX50 AFDN CCN1 ANXA11 PSMD3 SNRPD1 VAPA RTCB BUD23 NCAPG2 MCM7 TRIM16 RPS20 MOV10 FSCN1 WDR75 EEFSEC SRPK1 CCT4 RPN1
Column: FSB2-36-0-s001.xlsx-venn_cutoff_5-Unnamed_0
Caption: opposed to non‐specifically to the beads, i.e., were enriched more than 2‐fold (see File **S1**)  Dataset S1  Click here for additional data file

Genes (273): IPO7 DNAJA1 ZC3HAV1 IGF2BP2 SRSF6 DDX21 YBX1 COL18A1 XRCC6 ATP1A1 PRRC2A SERBP1 CAVIN1 SRSF3 MCM7 GTF3C3 SRP14 KARS1 DHX30 EEFSEC RPL26 DHX37 NOL6 DKC1 EIF5B RPS14 RNMT FUS HNRNPH3 FBL PRPF3 HNRNPDL H1-10 RPL23A DHX9 NUCLEOLIN HNRNPM WDR36 SNIP1 SMC4 IGF2BP3 EEF1G RRP12 SAR1A PARVA RPL18 PWP2 XRN2 CAND1 CCT6A USP10 SYNCRIP HNRNPA1 HSPH1 RPS25 CIRBP HDLBP DDX50 XPO5 FLII DHX36 EWSR1 RPL12 WDR3 RBM14 CCN1 EIF2AK2 RPL31 MYEF2 TAGLN NAT10 PSME4 DHX15 VDAC2 LYAR RPS13 ANXA1 RPS15 FASN RPL10 FARSB CDC5L MTDH H1-5 SRP9 RBM4 RPUSD2 SRSF1 POLR1A SNRNP70 NIFK RPS9 CCT3 HNRNPH1 MYBBP1A MBNL1 ALDOA NOP58 SRSF4 RPS23 CACYBP POLR2B DPYSL3 DDX18 RPL27 DARS1 SND1 LRRC47 NCBP1 RPS17 TAF15 CTCF SART1 DHCR7 HNRNPD PRRC2C RPS7 LARP1 CNBP SRPRA ADAR TRAM1 STAU1 RPS4X RPS15A SRSF5 MTA2 RPL21 GRSF1 ZNF787 RPL9 RBM3 RPS3 DIMT1 CCT7 RPL17 MCM5 ILF2 FMR1 RPL23 RARS1 ALYREF DDX39B HSPA1A RPS24 KRR1 FAU PRKRA RPS20 CAPRIN1 RPL22 IFI16 EIF2S1 NARS1 PES1 POLR2A BUD23 TRIP12 RPL36 PSMD2 NOP2 DDX1 ELAVL1 DDX27 RPS3A HNRNPA0 NXF1 HNRNPAB RPL19 RPL30 PA2G4 RBM39 H2AC12 SRSF7 KPNA2 FADS2 PRPF19 RPS18 DDX5 SRSF9 RBMX SRPK1 SNRPD2 H1-3 RPL7L1 RPL29 PDS5A U2AF1 RPS19 YTHDF3 PHF6 RPL7A VCP RPL32 HARS1 RPS8 DDX56 SSB DDX17 RPL13 RRBP1 RSL1D1 IGF2BP1 HNRNPH2 RTCA RPL6 LRPPRC TCP1 NOP56 RPL36A LIN28A SRSF2 DUS3L G3BP1 PSMC4 RPL4 RPL5 PFKP PSMD3 RPS16 RPS6 PSIP1 RPL11 DDX23 IGHMBP2 NMT1 IARS1 EPRS1 U2AF2 RPL10A TBL3 SFPQ HSP90AB1 TSR1 RPL8 NPM1 HNRNPF ANLN GFRA1 RPL38 RPL7 SNRPD1 G3BP2 UBAP2L RPS11 MRPL19 RTCB ERCC3 NSUN2 LDHA ABCF2 FXR1 CCT4 NAP1L1 EZR RPS27A NONO PDS5B NOL11 PRPF8 EIF3B RPL35 TOP1 FXR2 MKI67 FTSJ3 CANX GLS ILF3 WDR75 CCT8 RAN HNRNPA3
Column: FSB2-36-0-s001.xlsx-ven_cutoff_7-Unnamed_0
Caption: opposed to non‐specifically to the beads, i.e., were enriched more than 2‐fold (see File **S1**)  Dataset S1  Click here for additional data file

Genes (67): HNRNPA2B1 RPL22 HNRNPM HNRNPH2 HNRNPD DICER1 ARFGAP1 RPS7 HNRNPA0 FUS DDX5 STRBP RAVER1 MATR3 DAZAP1 SRSF3 ARF4 HNRNPF LIN28A CNOT9 ADAR SRSF1 SAR1A SRSF7 HNRNPA3 RAB7A EWSR1 TUBGCP2 ZNF787 HNRNPH1 ACADVL TAF15 ILF3 PUS7 SRP54 RAB10 ARL1 HNRNPDL ZC3HAV1 SRSF9 YBX1 GRSF1 CIRBP RAB8A HNRNPAB HNRNPLL IGF2BP3 ILF2 IGF2BP1 RAN RBM42 HNRNPH3 SYAP1 UPF1 YBX3 DHX9 SNRPA DIAPH3 FAM114A1 CELF1 SAR1B EIF4G2 NUCLEOLIN SRSF6 TRIM25 EIF2AK2 TIAL1
Column: FSB2-36-0-s005.xlsx-pre-let7_vs_cgg-Unnamed_1
Caption: two‐fold (H/L ratio ≥ 2) between the pre‐let‐7a‐1 dataset and our CGG dataset (File **S2**)  Dataset S2  Click here for additional data file

Genes (29): SRSF7 HNRNPA0 NUCLEOLIN UPF1 GRSF1 HNRNPD EIF2AK2 TRIM25 SRSF3 HNRNPAB ZC3HAV1 RAN HNRNPH1 DIAPH3 TUBGCP2 SRSF6 DDX5 IGF2BP3 HNRNPM RPS7 DHX9 IGF2BP1 SRSF1 ARF4 FUS HNRNPH2 ILF2 SRSF9 ILF3
Column: FSB2-36-0-s005.xlsx-pre-let7_vs_cgg-Unnamed_11
Caption: two‐fold (H/L ratio ≥ 2) between the pre‐let‐7a‐1 dataset and our CGG dataset (File **S2**)  Dataset S2  Click here for additional data file

Paper: PMC9828574 (part 2 of 2)
